Paper: PMC10823737
Source: Rummagene, which extracts columns of genes from supplementary tables. Genes are given as human symbols even where the study used another organism, and not in the table's order.

Column: 12944_2024_Article_2026.nxml-Table_1-Primary_pharmacological_action
Genes (7): APOB, APOC3, HMGCR, ANGPTL3, PPARA, PCSK9, NPC1L1

Column: 12944_2024_2026_MOESM1_ESM.xlsx-Table_S3-Table_S3_Statistical_power_estimates_for_drug-target_MR_analyses
Genes (8): PPARA, LDLR, HMGCR, LPL, APOB, PCSK9, NPC1L1, APOC3
